Paper: PMC11936919 (part 1 of 4)
Gene lists read by software from the paper's tables and supplementary files (Rummagene). Names were converted to human gene symbols, whatever the organism studied; row order is not kept.

Column: Table1.xlsx-Table_1-Unnamed_1
Genes (568): PELI3, BCL2L1, GSKIP, ITGA6, FNIP2, MAP3K5, RPS27L, BNIP3, PRKRA, MAPK9, PSEN1, PDX1, MFF, MLLT11, CIB1, LTBR, GSK3B, POLB, BCL2L12, BAG5, YWHAB, DBH, TPT1, ACKR3, DNAJC10, NME5, ARL6IP5, BCL2L14, MUC1, HRK, PPIA, IL7, ERO1A, SNW1, DDX5, PTEN, INS, YWHAE, RB1, CUL5, PPP1R13B, TICAM2, STK24, TNFAIP3, HINT1, IL4, GSK3A, BAK1, BIK, DDIT4, TNFRSF25, MUL1, TCF7L2, ADORA1, NFATC4, HGF, FASTK, SFRP1, CSF2, NOS3, ABL1, DEDD2, ERP29, CTTN, AEN, CEBPB, IFNG, MSH6, EYA4, BDNF, TNFRSF10A, ZNF385A, NOG, CCK, KDM1A, PPIF, CASP3, SENP1, ATF3, ERCC6, CASP2, BIRC6, CASP10, IL33, MARCHF7, EDA2R, GFRAL, PPARD, MPV17L, IL19, MYBBP1A, HIP1R, TMEM109, CASP12, CHCHD10, AIFM1, ZNF622, CYP1B1, GATA1, PTTG1IP, XBP1, HIP1, RB1CC1, SCRT2, TNFSF12, G0S2, IFI27L1, HSPA1A, CRH, PDPK1, BID, CFLAR, PSMD10, BCAP31, DAP3, TNFRSF1A, BDKRB2, NACC2, TM2D1, CLU, TLR3, PRELID1, RNF34, YAP1, TMEM161A, TMEM14A, RPL11, TRAF2, PML, IVNS1ABP, DDIAS, PPM1F, MAPK8IP1, PDCD5, CSNK2A1, AVP, EIF2AK3, WDR35, CUL4A, JUN, TRIM32, UBE4B, BTK, DEPTOR, TNFRSF12A, ELL3, NUPR1, HIF1A, CUL1, DEDD, BCL2A1, FAIM2, RBCK1, ZMYND11, URI1, ERBB3, E2F1, GNAI3, CD3E, UBQLN1, SHH, FSTL1, FBH1, PAWR, HSPA1B, NLE1, SFRP2, AGT, BRCA1, ASAH2, STK25, NOC2L, FBXW7, ATP2A1, TAF9B, TERT, TRAP1, FIS1, INHBB, LCK, POU4F2, NDUFS3, NONO, CSNK2A2, FEM1B, TYROBP, TMC8, SELENOK, TXNDC12, STYXL1, IFI27, PIH1D1, SIVA1, FADD, NMT1, CX3CR1, BMF, MAGEA3, HTRA2, AKT1, ATF4, TFPT, TGFB1, CX3CL1, RPS7, PDCD6, SOD2, PARP2, SP100, UBB, CIDEB, MAPK7, TFDP2, TP53, EYA3, HYAL2, FGFR1, TP53BP2, BCL2L10, RACK1, QARS1, ITPRIP, IL20RA, LRRK2, IFI16, E2F2, SORT1, PARK7, BNIP3L, BCL3, DDX3X, INCA1, BMP4, BCL2L2, BRCA2, PRKCA, PIDD1, TNFRSF10C, GDNF, NR4A2, CD38, SSTR3, VDAC2, CTNNA1, UBE2K, EPHA2, NFE2L2, SNAI2, WWOX, SGMS1, IL2, SKIL, IL1B, PPP2R1B, PCGF2, GSDME, KRT8, USP47, SFN, TMBIM1, GGCT, SGPP1, SCG2, BRSK2, SLC25A5, FAIM, CDIP1, P4HB, NDUFA13, DYRK2, DNAJA1, RNF186, HERPUD1, MELK, CHEK2, POU4F1, RTL10, ZSWIM2, AATF, RNF183, TPD52L1, CD44, CRIP1, SMAD3, TMBIM6, TP63, SST, TNFRSF10B, FGFR3, PDCD10, DIDO1, ARRB2, PLAUR, TAF9, MOAP1, PTPN2, BMP5, CHAC1, FAM162A, DCC, ARMC10, EYA2, PEA15, AR, NKX3-1, FYN, NCK1, PYCARD, MCL1, PERP, DAPK1, MAZ, AGTR2, CD74, KITLG, CUL3, NGFR, PTGIS, NCK2, RTKN2, TGFBR1, STK4, SERINC3, WNT4, MSX1, ING2, YWHAH, HDAC1, SIAH1, YWHAG, SERPINE1, RHOT2, TFDP1, SOD1, FASLG, MAEL, GZMB, CASP8AP2, RELA, GCLM, JAK2, RPL26, APAF1, BCLAF1, CD28, HRAS, BECN1, EPO, PPP1CA, RNF41, PTPRC, BCL10, GSTP1, UACA, FHIT, IL6R, HIC1, FGF10, ARHGEF2, RPS3, HYOU1, TNF, IFNB1, PHIP, IL12A, TLR4, SIRT1, ITGAV, ITM2C, NOX1, ING5, RIPK1, LGALS12, LGALS3, FGG, CD70, DAXX, DNM1L, PHLDA3, PRODH, INHBA, HTT, CCAR2, ITPR1, STX4, PIAS4, MKNK2, CREB3, DAB2IP, STK3, BAX, CTSC, PLEKHF1, BCL2L11, ANXA6, FZD9, YWHAQ, DAP, RET, BBC3, PINK1, CASP9, CASP5, TRAF7, PAK2, SRPX, MSH2, IFI27L2, GABARAP, IL1A, IFI6, JMY, GATA4, SCN2A, CD5, CASP8, BOK, STK11, TP73, PARP1, PTPMT1, FGA, EP300, P2RX7, IGF1, ACVR1B, ACAA2, CAAP1, APPL1, HMOX1, BMPR1B, USP28, RPS6KB1, FIGNL1, TMEM102, IKBKE, SLC35F6, GNAI2, CUL2, MAPK8IP2, CD14, ERN2, PTH, PRDX2, MLH1, PRKCD, ITGAM, SIAH2, CDKN2D, BAG6, PPP1R15A, CD27, PDK2, S100A9, RIPK3, RHOT1, KRT18, PIK3R1, HSPB1, HNRNPK, RRP8, NHERF1, PTPN1, ACVR1, MDM2, EYA1, DAPK3, CREB3L1, FAS, PF4, VNN1, NBN, BAD, GHITM, CD24, GPX1, FXN, STRADB, TNFSF10, PDK1, MNT, ZDHHC3, MAP2K5, TRADD, OPA1, DDX47, CRADD, CTH, TRIB3, DELE1, THBS1, UMOD, TIMP3, DAPK2, TICAM1, ZC3HC1, CASP1, ATP2A3, MAPK8, PDIA3, SH3RF1, CYLD, MMP9, PPP3R1, SELENOS, BCL2, NANOS3, HMGB2, MIF, TOPORS, PPP3CC, PMAIP1, ATM, SRC, ZNF205, S100A8, HIPK2, COA8, LY96, FAF1, TRIAP1, GPER1, PSME3, SEPTIN4, ERN1, ATP5IF1, DDIT3, MADD, CXCL12, SNAI1, HIPK1, TMEM117, ZNF385B, SHISA5, ENO1, NOL3, PAK5, SGPL1, NGF, SFPQ, DAPL1, RAF1, YWHAZ, PRKDC, COL2A1, TRIM39, DIABLO, FGB, BAG3, TGFB2, P2RX4, BLOC1S2, CASP4, TRAF1, UNC5B, ICAM1, TNFRSF1B, SYVN1, CDKN1A, PLSCR3, DPF2, YBX3, PLAGL2, RFFL, PRKN, GRINA, CAV1, TIMM50

Column: Table1.xlsx-Table_1-Unnamed_2
Genes (51): GSDME, GPX4, NLRP2, NLRP7, BAK1, CASP4, CHMP4C, PLCG1, TP63, CASP6, GZMB, TIRAP, SCAF11, CHMP4B, GSDMA, IL1A, IRF1, TNF, NOD1, ELANE, CHMP3, HMGB1, GSDMD, PJVK, CYCS, TP53, AIM2, GSDMB, CHMP4A, NOD2, PYCARD, NLRP6, CASP1, NLRC4, GSDMC, CHMP2A, CHMP2B, NLRP1, CASP5, IL1B, CASP3, BAX, CHMP6, IL6, CASP8, CASP9, IL18, IRF2, PRKACA, CHMP7, NLRP3

Column: Table1.xlsx-Table_1-Unnamed_3
Genes (248): GALNT14, MDM4, ELOVL5, NCOA4, TRIM26, DHODH, KEAP1, HMGB1, TFAP2A, FADS1, ADAM23, BAP1, YTHDC2, FH, FXN, CP, PEX12, CBS, CHAC1, KLHDC3, CARS1, PARK7, ACO1, GCH1, GCLC, DDR2, CLTRN, ATF4, MAPK3, PDSS2, PGD, SREBF2, IREB2, SOCS1, MAPK1, PIEZO1, SCD, TYRO3, PTPN18, LCN2, ATF3, ELAVL1, GSTZ1, GPX4, TP63, SESN2, AGPS, HMOX1, MDM2, TF, TAFAZZIN, BECN1, PRKAA1, ATF2, EGFR, SQSTM1, KDM6B, AKR1C2, FADS2, ZFP36, CDH1, TRIB2, KDM5A, DNAJB6, STING1, CDKN1A, SRC, SRSF9, POR, ISCU, MGST1, ALOX15B, ZEB1, ANO6, FAR1, GSTM1, PIR, YY1AP1, MEF2C, GSK3B, IDH1, CISD2, FBXW7, PEDS1, STK11, TMBIM4, NF2, NEDD4, PEX10, PRDX6, SOX2, BRD4, RPL8, SLC40A1, CA9, HELLS, PML, ALOX12, ECH1, CS, MYCN, PAQR3, CDKN2A, COPZ1, GOT1, CCDC6, ACVR1B, NUPR1, KDM4A, ACSL1, CD82, CDC25A, QSOX1, TLR4, HSF1, TRIM46, SMG9, SIRT3, IFNG, CAV1, KDM3B, PTGS2, STAT3, ATG5, HIF1A, CAMKK2, BMAL1, TFRC, RB1, MYB, PPARA, IL1B, FTMT, ALOXE3, ACSL4, HSPB1, BCAT2, CISD3, FZD7, IL6, VCP, AR, METTL14, SREBF1, BRD7, EMC2, MT1G, DLD, BEX1, ACSF2, PEX2, PDK4, GLRX5, FABP4, IDH2, G6PD, TP53, GDF15, LAMP2, ABCC1, KLF2, NFS1, TSC1, CPEB1, SIRT6, NEDD4L, MUC1, SLC11A2, ABHD12, HSPA5, CHMP6, EZH2, TGFBR1, ATP5MC3, PANX1, PRKCA, SIRT1, CYB5R1, RBMS1, HDDC3, ATG7, PLA2G6, CIRBP, CD44, NOX4, MICU1, OTUB1, CHMP5, MPC1, ALOX12B, PEBP1, SAT1, PANX2, DECR1, DPP4, PTPN6, KIF20A, RRM2, SLC16A1, MIOX, CISD1, LIFR, PRKAA2, WWTR1, HCAR1, AIFM2, SLC7A11, MAPK8, SLC25A28, SUV39H1, EGLN2, SMPD1, LONP1, MTDH, AKR1C3, AKR1C1, CDO1, KDM5C, ARF6, USP35, SNCA, CGAS, ATM, PHKG2, FTL, ACSL3, ALOX15, PEX3, PROM2, ETV4, SLC39A7, FTH1, TNFAIP3, ABCC5, MIB1, GJA1, ALOX5, CYGB, SLC1A5, MTF1, YAP1, TFAM, USP11, NFE2L2, NQO1, VDAC2, RARRES2, SIAH2

Column: Table1.xlsx-Table_1-Unnamed_4
Genes (365): PINK1, ATP6V1H, POLDIP2, ATP13A2, ATP6V1A, SLC38A9, RNF41, SQSTM1, CALCOCO2, LACRT, NLRP6, MAP3K7, CTSA, CPTP, MAP1LC3B, TRIM38, BCL2, FOXO1, RASIP1, EP300, PRKAG2, SNCA, UBQLN1, BAG3, TBC1D25, RMC1, PIP4K2A, RNF152, TRIM68, RRAGD, ADRA1A, TPCN1, AMBRA1, ATG101, TP53INP2, SNX5, UVRAG, RETREG1, AUP1, TBK1, HDAC6, TMEM150C, UBA5, HGF, LAMTOR4, TRIM6, WDR81, IFI16, MAPK3, MAPK8, NCOA4, PIK3C2A, DAPK2, HSP90AA1, BCL2L11, USP10, PRKACA, CAMKK2, SCOC, GBA1, PRKAG1, UFC1, CHMP4A, DAP, NUPR1, TEX264, GSK3A, MID2, MAPT, BECN1, USP13, ZMPSTE24, PRKAB2, HMOX1, HSPB8, CDK5, PIK3CA, LARP1, BMF, LRRK2, ORMDL3, ATP6V1C1, MAPK15, ATP6V1G2, MTCL1, DDRGK1, PRKD1, CASP3, DRAM2, VPS13D, ATG13, KIF25, DAPK3, ATG2A, TMEM150A, NEDD4, WDFY3, CLEC16A, EEF1A2, SREBF1, FBXO7, PLEKHF1, USP33, DNM1L, DDIT3, WIPI2, HERC1, UFM1, WDR6, BNIP3, ZC3H12A, RB1CC1, SIRT1, TIGAR, CHMP4B, FTL, HTR2B, ERCC4, MET, WDR41, SVIP, PAFAH1B2, TLK2, VPS13C, SPTLC2, MTMR9, HMGB1, ADRB2, ATP6V0D1, LEPR, RNF5, USP30, FYCO1, STK11, PLK2, LEP, LAMTOR5, ATP6V1E2, VPS35, NPC1, TMEM59, MTCL3, SNRNP70, ITPR1, RUFY4, MTCL2, MFSD8, HAX1, KDM4A, GATA4, DHRSX, CLN3, ATG2B, FOXK1, HIF1A, MTM1, FTH1, ATM, PTPN22, GOLGA2, WAC, TAB2, KDR, FEZ1, CSNK2A2, USP36, CLU, TRIB3, EPM2A, MTOR, SNX6, CDC37, KLHL3, EXOC1, ATG5, ULK1, GNAI3, EIF4G2, EEF1A1, ATP6V1B2, MAP1LC3C, PSAP, STING1, ABL2, TAB3, OPTN, MAP1LC3A, FOXK2, PLK3, TREM2, ATF6, ACER2, DRAM1, UFL1, ATP6V1D, TOMM7, HSPB1, DAPK1, PYCARD, UCHL1, SH3GLB1, SESN2, IKBKG, PRKAG3, ATG14, GAPDH, ATP6V0A1, CAPN1, UBQLN2, IL4, IL10RA, IFNG, FBXL2, TP53INP1, TRIM14, PIM2, NRBP2, TRIM65, TSPO, GPR137, RRAGB, PRKAB1, LAMP1, LGALS8, RAB3GAP1, ATP6V0E1, HSPA8, ATP6V0E2, PIP4K2C, VPS26A, MT3, TSC2, MTMR8, PHF23, CISD2, SNX32, EIF4G1, FBXW7, EXOC8, TSC1, PIK3R2, EXOC7, ATP6V1B1, WASHC1, NOD2, BNIP3L, PARK7, CDK5R1, DCN, LRSAM1, DEPDC5, PIP4K2B, KLHL22, LAMP3, TRIM27, QSOX1, TBC1D14, ATP6V1G1, SMG1, WDR24, SIRT2, ATP6V1E1, RRAGC, RHEB, MLST8, HTRA2, SESN3, GFAP, HTT, BAD, STBD1, MTMR4, MTDH, RALB, FLCN, DEPP1, TRIM13, TRIM21, RAB8A, LAMTOR2, GPR137B, TP53, ROCK1, SREBF2, TRIM34, TRIM8, BOK, SUPT5H, RAB7A, LAMTOR3, ATP6V1C2, KAT5, TRIM5, KEAP1, PRKN, ERN1, TICAM1, RIPK2, ATP6V0B, STUB1, TMEM39B, PIK3CB, ZKSCAN3, ATP6V0C, GSK3B, EIF2AK4, SEC22B, PRKAA2, MEFV, C9orf72, DAPL1, CTTN, UBQLN4, ABL1, AKT1, FEZ2, VDAC1, RRAGA, ELAPOR1, MFN2, IL10, VPS26B, RETREG3, ATG7, LAMTOR1, SESN1, STAT3, LAMP2, KAT8, MTMR3, NPRL2, HUWE1, SYNPO2, FZD5, CAPNS1, SCFD1, RAB39B, EXOC4, TFEB, CASP1, TRIM22, SH3BP4, TMEM150B, TPCN2, PHB2, NOD1, LZTS1, OSBPL7, RUBCN, PIK3C3, SPTLC1, SMCR8, MCL1, IRGM, PRKAA1, RAB3GAP2, GPSM1, ATP6V0D2, TRIML2, FOXO3, RPTOR, TRIML1, TMEM39A, ATP6V0A2, PJVK

Column: Table1.xlsx-Table_1-Unnamed_5
Genes (94): FAF1, CHMP4C, HSP90AA1, VDAC3, CASP8, SMPD1, CASP1, TYK2, IFNAR2, FASLG, RIPK1, PYCARD, NLRP3, IL1A, JAK1, PLA2G4A, CFLAR, VPS4A, IFNGR2, GLUD2, JAK3, STAT5A, AIFM1, GLUD1, VDAC2, CHMP4B, TLR3, PARP1, TRPM7, BCL2, TNF, JAK2, RBCK1, CYLD, TRAF5, MLKL, TICAM1, SHARPIN, IFNGR1, CAPN2, TRAF2, PPIA, STAT4, IL33, CHMP2A, IRF9, TNFAIP3, USP21, CAPN1, TRADD, CYBB, IFNAR1, CHMP6, CHMP7, TNFRSF1A, FADD, BIRC3, ZBP1, CAMK2B, CHMP2B, STAT5B, RNF31, SPATA2, TNFRSF10B, MAPK8, PGAM5, TLR4, BAX, CHMP4A, IL1B, ALOX15, PPID, CHMP5, STAT6, IFNB1, CHMP1A, EIF2AK2, TNFSF10, VDAC1, STAT3, TNFRSF10A, HMGB1, XIAP, BIRC2, SQSTM1, STAT1, FTH1, IFNG, STAT2, FTL, FAS, DNM1L, RIPK3, BID

Column: Table1.xlsx-Table_1-Unnamed_6
Genes (27): DLD, HSPA1B, CDK5RAP1, GLS, PDHA1, SLC31A1, POLD1, DLAT, CISD1, PPAT, MTF1, NTHL1, LIPT1, ATP7A, CDKN2A, LIAS, POLE, DNA2, RTEL1, ETFDH, ISCA2, FDX1, ELP3, ATP7B, HSPA1A, GLRX5, PDHB

Column: Table1.xlsx-Table_1-Unnamed_7
Genes (6): HSPA1A, ADPRS, OGG1, MIF, AIFM1, RNF146

Column: Table1.xlsx-Table_1-Unnamed_8
Genes (12): BECN1, UVRAG, RUBCN, ATG7, MYH14, RNF146, RHOA, CYBB, ATG5, CDH1, CDC42, CTNNA1

Column: Table1.xlsx-Table_1-Unnamed_9
Genes (7): CAMP, MIA, SLC8A1, PADI4, ELANE, MPO, MMP1

Column: Table1.xlsx-Table_1-Unnamed_10
Genes (219): SLC17A5, FGR, CTSG, RAB7A, CTSV, NAGLU, LAMTOR1, LGALS9, ACP2, AP3M2, CLTA, CD68, GAA, AP3S1, SPAG9, SLC11A2, ARSB, GGA1, AP1B1, CTSB, CTSS, HSPA8, RUBCNL, RAB3A, AP3D1, CTSA, CLU, SYK, IL4, ATP6V0A1, AP1M1, PLEKHM1, STXBP1, PSAP, GNPTG, TSLIG3A, KIF1B, DNASE2, CLTB, PIP4K2A, LAMP3, NR4A3, NDEL1, ARF1, LAT, SUMF1, CTSZ, CD300A, CLTCL1, RAB34, CLN5, GBA1, BLK, DEF8, GNS, GGA2, BORCS6, PTGDS, NPC2, PIK3C3, PLA2G15, ATP6V0A4, CTSW, LAPTM4A, LRRK2, SNX16, AP3B1, SNAPIN, CD84, CLN3, ZFYVE16, CTSC, NCOA4, CTSF, AP4M1, SQSTM1, ABCA2, PIP4P1, IL13, KXD1, HDAC6, NPC1, ATP6AP1, AP4S1, ATP6V0A2, GLB1, AGA, LAMP2, FTL, SLC11A1, AP1G1, GCC2, S100A13, LAMP1, LIPA, SNX4, CTSE, ARL8B, CTSH, CTSO, TMEM106B, TFEB, SGSH, NAPSA, MANBA, MAN2B1, LAPTM5, MILR1, AP4E1, PIP4K2B, UNC13D, VAMP8, HEXB, PLEKHM2, SYTL4, BORCS5, GALC, AP3M1, ATP6V0B, GAB2, GUSB, AP1S1, FERRY3, ENTPD4, LYN, MAP1LC3A, TCIRG1, ATP6V1H, PTGDR, GATA2, PIK3CG, CTNS, HGS, DNASE2B, VAMP7, CD63, LAPTM4B, PPT2, SMPD1, ABCB9, PLA2G3, CTSD, FER, HEXA, ASAH1, HPS6, CTSL, MCOLN1, PDPK1, FES, AP3B2, CHGA, IL13RA2, BLOC1S2, FOXF1, STXBP2, AP1S3, ATP6V0D2, KIT, GALNS, ARSG, VPS4A, MFSD8, CPLX2, MRGPRX2, AP4B1, GNPTAB, CLTC, ACP5, PIK3CD, SNAP23, HYAL1, NEDD4, BTK, MT3, IDUA, ATP10B, CLNK, CD164, ARSA, AP3S2, VPS33B, GGA3, SORL1, FLCN, LGMN, HMOX1, AP1S2, ATP6V0D1, ATP13A2, GM2A, ATP6V0C, M6PR, PSAPL1, BLOC1S1, FUCA1, FTH1, CTSK, SORT1, HGSNAT, VPS33A, IDS, IGF2R, IL4R, TPP1, MYH9, SPHK2, MAP6, NAGPA, NAGA, PPT1, AP1M2, SCARB2, ADGRE2, LAT2, RAC2, GLA, NEU1, CBL

Column: Table1.xlsx-Table_1-Unnamed_11
Genes (6): IKBKB, CHUK, CA9, IKBKG, NFKB1, RELA

Column: Table1.xlsx-Table_1-Unnamed_13
Genes (10): RPN1, OXSM, SLC7A11, NDUFA11, SLC3A2, LRPPRC, NCKAP1, GYS1, NDUFS1, NUBPL

Column: Table2.xlsx-tcga_sig_fit-Unnamed_0
Genes (37): PDK1, LAMP3, CPEB1, CS, ITM2C, ALOX12B, PIK3CA, IRF2, INS, GZMB, NUPR1, ATP6V0E2, HSF1, IKBKB, ECH1, PROM2, CEBPB, EXOC1, USP11, PSEN1, LAMTOR1, MTDH, ACVR1B, KIT, HMOX1, SHARPIN, UFM1, VDAC3, SPTLC2, NLRC4, CSF2, SGMS1, TAF9, BAP1, DAPK1, AP3M2, RPL8

Column: Table3.xlsx-CAF-Unnamed_0
Genes (2233): PPP1R14B, MRFAP1, RIF1, NUP107, FMO1, NCKAP1, CSDE1, YPEL5, SPG21, CLTC, IFT20, TBK1, BRK1, PPCS, CYCS, PDS5B, NDUFA8, SYNCRIP, VPS37A, SLIRP, UFM1, SCAMP1, COX6C, HADHB, EMILIN1, SIRT2, CD82, SLC7A11, JAG1, UGCG, PCMT1, ODC1, RARRES1, DCUN1D1, KPNA4, PHYH, SOCS5, TUBB, C1GALT1C1, WDR12, PCDH18, MMP16, CUL2, ILF2, FAM234A, STK3, NDUFS6, TTC19, SFT2D1, EEF1A1, MITD1, LAMTOR3, WBP1L, SLC43A3, PDLIM5, PDPN, PTPRA, PLTP, HIBADH, TRAF7, CRELD2, ESD, PRNP, RITA1, CMPK1, CAPZA2, STX5, TSC22D4, UCHL3, FIS1, SLC3A2, COMMD3, NBR1, SLC2A4RG, ZMYM2, PLP2, NSD1, USE1, DLST, CALM2, FNIP1, NANS, DNAJC8, MRPS10, CYFIP1, CCPG1, MRPS34, CAV2, ARL5B, CHP1, BIN1, CWF19L2, MAGED1, RPAP2, TFDP2, THBS1, TRIM28, ABCF1, RABEP1, SNX7, COL5A1, FBLN5, NSUN2, SETX, RAD50, SLC25A26, SLC35A4, CDC42, NUDC, TPP2, TMED10, LLPH, ATP1B1, SDF2, M6PR, SRSF6, TOMM40, EMC9, PPM1A, CYB5A, GAS7, SLC39A6, MPRIP, LRP10, FKBP2, FOS, RAB28, SSR1, GPNMB, GRB2, DERL2, RC3H2, SYAP1, RTF2, NDEL1, AHSA1, PLBD1, HCLS1, GLO1, SHKBP1, DNAJC10, CRIP1, PRPF38A, IDH2, B3GNT2, USP14, INIP, SUMF1, UBE3A, WDR73, ANKRD11, MTMR2, NAP1L1, JTB, SELENOK, VDAC3, SEC11C, ZNF394, PRELP, CD24, FBXO10, ERP44, FAM114A1, SNX1, C6orf89, SHOC2, PSMD1, LAMTOR1, COX6B1, NDUFAF2, SLC25A4, SPTSSA, BPGM, WSB1, COMMD2, DYNC1I2, HSPA6, RPS12, NGRN, PARVA, ARF6, NECTIN2, DCBLD2, ASPSCR1, POLDIP3, IL13RA1, COX16, DNPH1, FAR1, TSPAN5, NR2F6, ALG8, MEDAG, JKAMP, TIMM22, ARPC3, UQCC2, WDR18, TRA2A, EEF1B2, AGPS, SLC16A3, RELA, HMGN3, TPRKB, SRSF11, LYRM2, CREB5, SSB, AAAS, PLPP1, BOD1L1, TSPAN3, LTBP1, MRPL57, STUB1, PLAAT4, PELO, MRPS18C, ZC3H13, DKK3, UVRAG, PLEKHA3, PPP1R15A, RSPO3, ISLR, BOLA3, TINAGL1, SESN3, FAM162A, TXNDC9, PDLIM7, SDHC, NIPSNAP3A, UBXN4, ERC1, CD99, UQCRHL, RAB34, CREM, HTRA2, SP110, IMPDH2, SNX6, BLVRB, KIDINS220, MKLN1, QTRT1, DCAF13, PSMC4, TMEM45A, PRKAG1, LUC7L2, KDM6B, DENND2B, PRDX3, GBP4, BUD23, PSMC5, CPSF6, LEPROT, PEF1, C1orf52, HNRNPL, MRPS33, ICAM1, MX1, THRAP3, RHEB, FYRD1, TPM1, DDX18, STAT2, CNPY2, COPRS, CTSZ, PELI1, RARA, RND3, ANXA4, ITGA2, RAB7A, C6orf62, TWSG1, JUND, MRPL33, CREBZF, SUGT1, PLAUR, MRPL36, HERPUD1, ECHDC1, TXNRD1, HOMER3, DGUOK, MAN1A1, CCDC25, RALA, ARLN, VAPA, VPS25, CDH11, GNL1, SPTAN1, DDR2, CHD3, APH1A, MPHOSPH8, ANGPTL4, DUSP6, NTHL1, BTF3L4, ARHGDIA, SOD2, WWTR1, CHN1, TOLLIP, TMEM204, PTGES, ARL6IP1, MAPRE2, H3-3B, NDUFV3, SLC7A5, TMEM165, PDLIM2, UBA3, RNF168, FRMD6, RAB3GAP1, PSMD7, EVA1A, STK17A, RAD21, ARHGEF1, NPDC1, SPARCL1, BTBD1, ATP5MC1, CCNL1, SETD5, IGF2, MRPL4, DCUN1D5, MT1E, PMAIP1, TM2D1, HNRNPUL1, DST, WBP2, RSRC1, UGP2, PCMTD1, NDUFA5, PLAU, SERPINE2, TCEA2, PPP1R12B, TDG, TMEM47, SLC25A5, LAMB2, VMA12, TOB1, RBM23, NR4A2, SRM, NBEAL1, MPHOSPH10, NDN, EOLA2, ATP5MJ, SKIC8, CAPZA1, P3H3, IFT52, POLR2D, C1orf54, ZCCHC10, TMOD3, BBX, EAPP, CAPN6, PLEKHA2, HYOU1, R3HCC1, PPIE, JUNB, ADRM1, REEP3, CCT7, RARRES2, ACTR2, GPC1, CDK7, EIF2A, BRIX1, RAB23, NPC2, BCL2L12, TRAPPC3, ANKRD17, FNDC3A, ISYNA1, EFNB1, MRPL28, CTTN, TSC22D1, RPL24, PDCD6, PLIN2, ZMIZ1, MICALL2, NRDC, NEMF, RIMKLB, MFGE8, TPR, CTSA, IGFBP4, RERE, NTM, RASSF1, API5, SLBP, RBMX2, ANP32A, EIF4EBP1, CXCL2, HIPK3, VBP1, RAI14, ASAH1, EGR1, BLOC1S1, MLF1, ELAC2, PLEKHH2, TMEM219, CFD, TCTN3, FEZ1, CYBA, TMED5, CUTA, TMEM208, ATP5MG, PGRMC1, GADD45GIP1, ATP1B3, PSMB8, MORN2, VEGFD, MTX1, TRIO, APRT, PLCE1, PIAS1, SAR1A, ANAPC5, UBE2D3, RPL13, HRAS, PPT1, LGMN, GOLGA4, DHX30, C15orf61, GAS6, TFPT, CEP89, ZFAND6, L3HYPDH, EIF2B3, PSMD4, CHPF2, SLC39A13, RBX1, PSMA4, PTS, EEA1, CDC42BPB, SMAGP, RPL36A, CDC42BPA, APTX, H1-0, ITSN1, TMED2, SKIC3, BAG3, MLF2, AKR1A1, FDFT1, RHOT2, NUP42, HOXB2, SURF4, PSMB9, UXT, RB1CC1, ARHGEF7, TMCO1, PRDX4, MOB1A, MCMBP, MMP24OS, NDUFA10, PDIA5, NFE2L2, DBI, CTDSP2, CTDSP1, UBA2, FAM3C, EXOC1, FSCN1, EMC4, SCOC, KIAA1217, RIN2, CDC42SE2, DCLK1, VSIR, SLC5A3, GBP1, ANKH, UTP6, GSTK1, C1orf122, PHF11, PRKAR2A, SPCS1, MOB2, RUVBL2, BDH2, PSMD12, CNOT12, NID2, ARL4C, CFH, NDUFAF3, NR2F2, NRBP1, PRCC, PHYHD1, BAG2, ETFB, SERPINB6, TMEM9, MED21, HGF, PABPC4, NFKBIB, LMBRD1, GNB1, SCAMP3, FMOD, PRDX6, VAMP2, PTPRG, CD36, ZMPSTE24, PNKP, PDCD4, NDUFV1, FNTA, SDHB, RPS4X, PUF60, MPLKIP, PRRC1, EIF6, COX7A1, CACUL1, PIP4P2, RPL31, CD34, BASP1, SF1, SYDE1, DMAC1, EIF4B, CARS1, FAP, WDR1, NUDCD2, PLAAT3, SAE1, MYLK, OGT, FBLN2, PDLIM4, POLR1D, PSMB6, STIP1, SERTAD3, PAIP2, SRRM2, VMP1, ANXA6, ERO1A, VOPP1, KLF3, SNX19, DDX50, ADPRS, LBH, SLAIN2, TOPORS, TMTC3, FBXW2, LTBP3, NDUFB8, ATP6V1B2, PDCD10, GTF2I, GNG12, RPL7L1, FOXO3, SEPTIN11, CRTC3, PPIB, MGP, HMGB2, PPP4R2, PSME3, NTPCR, IMMP2L, DDX39A, ASCC2, FARSA, ABTB1, DNAJA2, ZKSCAN1, EXOSC8, ATP6V1F, GPX4, ISCU, GSTM5, EIF5A, STX4, SLC2A3, COPZ1, TWIST2, LRRC47, PSMD9, TMEM242, ARL16, PAPPA, EIF3G, PTK2, LENG8, UBE2V2, NAPA, HAUS1, CIRBP, PRPSAP1, LACTB, LOXL1, ALG13, MORF4L2, MRPS15, TSPAN4, DELE1, RPL21, CERT1, NARS1, UBB, PFDN6, NSMCE1, CEBPD, RAB2A, ITFG1, BAD, VPS29, TMEM43, NDUFC1, PTGES2, MAGEH1, MRPL22, TNFSF10, DCPS, AKR1B1, NAE1, SNRPG, ANAPC16, ATP5F1B, PCNX1, NEDD8, SEMA5A, CTNNBIP1, BUD31, CCDC167, HDLBP, CNBP, SNRPA1, PFDN4, NRP1, SVIL, LIMD2, FOXN3, VPS51, MAT2B, MRPL51, UGDH, MIDN, MGAT2, CCDC80, CLSTN1, PRRC2C, CSK, UBE2G1, ATP6V0B, PPP3CC, LDB2, DYNLT3, MCFD2, RACK1, TNC, CBX3, NR2F1, MYO1B, GTF3C6, POLR2G, BLOC1S4, EDF1, TUG1, ILK, STOM, NADK, GOLM1, CMC1, GLIPR1, USP11, ENPP2, MRPS26, E2F6, ZCCHC17, STX10, RBM3, SLC25A36, TMEM147, ADIPOR1, ETHE1, SPRYD7, SLX9, COL8A1, RHOB, SULF2, CDK6, YIPF6, PCID2, PALLD, SRGN, ZNF326, WDR5, PAPSS2, TIMMDC1, TRAP1, SCAND1, ZC3H12A, EIF2S2, FAM229B, TRIP10, GSN, BCAS2, RABGAP1, NUCB2, NFKBIZ, NIPA2, BIRC3, HLA-A, CCND1, NSFL1C, BCL2L1, CSGALNACT2, SEC23A, MMAB, EPS8, LSM7, RAD51C, CREG1, GADD45A, RPL34, MAF1, GOPC, EBNA1BP2, ALAS1, SLC20A1, NDUFA11, TMEM120A, PFN1, ARL4A, PLXNB2, COL6A3, RBMS2, NDUFA6, ARHGEF9, ARL6IP6, SUMO3, IMPA1, HNRNPU, KLF6, MALSU1, ADAM10, FOXS1, CCDC124, ELOC, THBS3, SRRM1, CCT3, PPP2CB, PHC2, BUB3, C8orf82, ZDHHC6, ATP6AP1, NCBP2AS2, ADAM12, GALNT16, GPM6B, MAP1B, TMEM183A, RABL6, AGRN, LTAP1, TGFB1I1, MMP14, CRLS1, PIGK, CDKN1B, STAT6, SMIM14, SMIM7, CFAP298, PIN4, YIF1B, CCDC86, PPID, NPM1, ARHGEF17, SLMAP, TCEAL1, DMAC2L, CCAR1, COMMD4, TGFB1, IMP3, CAPRIN1, TRIAP1, HILPDA, GALE, DNAJB14, NDUFB2, HACL2, MRPS16, EIF3I, SLC35B4, GBP2, SRSF2, PLPP3, MYO1E, KCNMA1, UTP11, MRPL42, NT5DC1, CUX1, PSMA3, LUC7L, PSME3IP1, RPS17, BCLAF1, CRYZL1, TOP1, MXRA5, ATAD1, TEAD1, LAMTOR2, COPS2, ZNF146, TPGS2, CTSL, RPL26L1, NAGA, TCEAL7, CCM2, SUMO1, TXNIP, EFR3A, DSE, SLC40A1, PSMB5, CISD2, NEU1, PLXND1, MAP3K13, FBXL5, ASPN, SMIM41, GGPS1, GMPPA, NR4A3, HLA-E, RFK, ZFHX4, UCHL5, JMJD6, UBE2R2, GALNT1, ZBTB44, EID1, MAFB, MTHFD2, VPS13D, ARPC1A, TARDBP, VPS26A, NUDT4, CCDC8, CIAO2B, RBBP4, PSMA2, TBC1D23, ECI2, TVP23B, ACP5, PIP4P1, ST6GALNAC6, ECM2, SRSF4, SNW1, NOB1, HECTD1, MDK, MTHFD1, LARP1, XBP1, TRUB2, QDPR, HSPA1B, AK2, MAPRE1, ZFX, TRAPPC4, SNAP23, PTEN, LSM10, OAT, ACYP2, CSRP2, RIC8A, IP6K2, DTYMK, CALM3, DYNC2I2, ZC3H11A, IGFBP6, NME2, SNAPIN, ATPAF1, CDC42EP2, SLC30A7, PFDN2, C14orf119, SEC61G, HNRNPA3, REPIN1, RCHY1, GART, TMEM256, GPSM3, GASK1B, ZC3H15, NDUFAB1, ROBO1, LIMA1, BCL7B, PMPCB, SMG7, IK, RSL1D1, PCSK7, PACSIN2, EMC6, UBTD1, UBE2B, DCXR, RNASET2, LSM8, UBE2S, HPF1, FKBP7, EGFLAM, VPS4B, ZNF106, MT2A, DEPP1, TLE5, UQCR10, ATP6V1A, RNPS1, IFI6, HNRNPAB, MRPS21, PARP3, H1-10, PCGF3, WASF2, ITGB1BP1, GEM, CLPX, LMAN2, ARID5A, RAB5IF, PYURF, ATP1A1, ACAA2, USP1, EZR, AP1S1, CUL1, PLEKHF1, ACTB, PSMC1, TRIM22, VKORC1, ATP6V0C, TRIP6, SWAP70, FRZB, ENAH, GALNT11, PNKD, CDC123, MYH11, MYL12B, DHRS12, MAX, CBY1, REST, NMT1, HSPE1, RBM22, GJA1, AASDHPPT, MRPS18B, LAGE3, DPH1, ARSJ, THOC3, CAVIN3, GNAQ, ALG5, RPL7A, CWC22, MZT2A, PHF20L1, RPS19, PWP1, CFDP1, ATF3, TRA2B, NT5E, MYOF, EIF2AK4, SIL1, TNFRSF14, MGMT, PSMB10, CTSO, ITPRID2, PNRC1, MTDH, TMEM109, COPE, NPTN, SOCS3, SLC39A1, GLYR1, CYP20A1, STT3A, DDX3X, TMEM119, FDPS, HEXB, COPS6, LRRC17, FBXW5, SUCLA2, MAP1A, CDK17, TRAM1, LSP1, APPL1, SNRPE, PYCR1, UBE2K, CNRIP1, CFAP68, PARP6, HNRNPF, DENND5A, DTD1, NQO1, CSNK1E, NEK7, SCP2, EVA1B, HSD17B10, NDUFB3, PTTG1IP, EIF2B4, PSME4, ST13, TCF7L2, ARHGAP12, RBM39, UTRN, PDK4, ELOVL1, S100A16, TAX1BP3, UNC50, SUDS3, PHAX, GTF3A, UROS, SPATS2L, TAP1, IER5, ACBD3, SRPX, PDGFD, DAB2, LAPTM4B, THBS2, NINJ1, EFEMP1, CDK5, TUSC3, PPA2, SNRPD3, FAM111A, ARL1, B4GALT1, IER3IP1, CCDC102B, UQCR11, EMP1, AP3S1, ANP32E, OLFML2B, SRSF1, PGD, SPTLC2, PRELID1, HTRA1, ALDH9A1, FARP1, USP34, PIGF, DDX54, SFN, ECH1, NUP153, RALGAPA1, CYB5R3, HMOX1, TMEM214, PTP4A2, DUSP11, UBXN1, OAZ2, DPY30, RNF213, PSMC6, TCF4, EMC10, TNFAIP8, KLF4, EHD2, FKBP3, ESF1, NRP2, MAN1A2, KLF2, RBMS1, LONP2, STYXL1, ZC3HAV1, COL14A1, CDC26, INTS10, HES1, WASHC4, HBEGF, AFG3L2, TENT5A, ABI1, GGNBP2, CTBP2, PCNP, NIBAN1, SNF8, CCN1, MPC1, SERPINH1, CD276, CCT8, RPL7, SAP30BP, NAP1L4, FUNDC2, ARRDC1, CASP3, ZFYVE21, S100A8, EFEMP2, SUB1, DGCR6L, GNAI3, RIPOR1, WBP4, MAZ, CWC27, DNAJC3, TPGS1, BNIP3L, NIP7, MSMO1, RERGL, KRCC1, PNISR, GLRX5, BABAM2, ENG, ANXA11, OST4, WDR13, BCAT1, EMP2, ARHGAP10, EIF3J, LDOC1, ISOC1, CPNE1, ZNF622, TPI1, FUCA2, SZRD1, ARHGAP35, TUSC1, AOPEP, LUZP1, U2AF1, NME4, CLPTM1, GOLGA7, CMC2, CRABP1, MRPL18, TXN, TMX2, PTGDS, CELF2, NDUFA12, RRBP1, NBDY, PTMA, FKBP1A, CCDC85B, S100A10, MARK3, HLA-C, BRI3, LIMS1, SCNM1, NT5DC2, METTL21A, TMEM14A, MSC, STX2, NDUFB1, MAP4K5, COMMD7, BAX, SEC62, NUDT3, TSNAX, BCS1L, NDUFAF8, CD81, CZIB, CNIH4, TOR1AIP2, WDR11, DAAM1, GOT1, INTS6, MRPS31, DDX41, CRABP2, SQSTM1, RALB, ATP10D, GLRX, PMP22, PPP2CA, TAC1, BZW1, APOC1, ATRAID, SFRP1, ERGIC3, ATL1, POLR2K, RASD1, HEXIM1, COL12A1, TIMM17A, TRIM44, HNRNPM, RSU1, ACTN4, ARID4B, PIGP, YBX3, SH3BP5, ASF1A, TOR1A, NDUFS7, SNRNP40, RNF11, HLA-DRB1, HAT1, SHLD2, SULT1C4, COPS9, POLR2F, DIAPH1, TM9SF2, COL15A1, KRTCAP2, CXCL12, DZIP3, PIAS2, SRA1, TSLIG3A, COP1, SRI, DCAF11, NFU1, CCN2, NUB1, DCTN3, FBLN1, S100A6, OSTC, OGFOD1, RTN4, GDF15, SLC29A1, ANAPC15, GOLT1B, SMNDC1, ABHD17A, ZFP36, PRKAR1A, F2R, COX20, A2M, IQGAP1, BRD7, STK24, CARD19, GNAS, ITGAE, STX16, SLC25A43, ZBED11, PTRH1, ARHGAP29, TMX1, PIGH, VASP, NSRP1, CCNI, NAALADL2, HSPB6, TXNL4A, RHOC, TMEM176A, INAFM1, ACSL4, BCAR1, ARHGAP1, GPX7, TFPI2, ZPR1, KTN1, SPCS3, CAPN7, MOB4, B2M, METTL9, CALU, FAH, EMC7, HAGH, RANBP1, ZFAND5, CCDC90B, LAMP2, TNFRSF12A, ATP5MC3, SLC12A2, MYLIP, SSR3, C12orf76, EIF3M, MAP1S, PLXNA1, ARPC5L, LSM5, TMEM167A, EIF4E2, RHOT1, KGD4, NOPCHAP1, TM4SF1, INTS14, TNS3, APOD, IGFBP2, RUNX1T1, WAC, ACOT13, CLN5, COL6A1, PREB, ATP6AP2, SRSF8, LYPLA1, NREP, RARS1, UBXN2A, CITED2, ABHD11, DOCK10, MRPL50, SEC22B, HSD17B4, AK1, BAZ1B, PLOD3, DCTN2, HMGCS1, MMUT, NUDT16, NDUFS2, SLC30A5, SUCLG2, CEP290, CISD1, SNRNP25, NDUFAF4, ZNF639, MRPL19, DNAJB11, PRR13, IGF1, SOX4, NONO, NFIA, SMC3, MAPK1, RAB5C, GPBP1, RAP1B, ZFPL1, ERAP2, SULF1, HSPA5, ADD3, PARP14, PCNX4, NUPR1, ILF3, MSN, ELOF1, TUBA1C, ELN, TMEM98, IFI27L2, NID1, METAP2, PTOV1, THOC7, NDUFA1, ARHGDIB, NIPSNAP2, SRSF5, DDX11, FBXO22, TMEM39B, TIMP2, SPRY1, STRADB, ASPH, TFPI, UQCRFS1, HDAC5, TKT, PHLDA2, PLIN3, NTAN1, LAMTOR5, ACTN1, FMO2, BANF1, MRPL24, SNCG, SPSB3, TGOLN2, MBIP, PCF11, DPCD, MRPS14, VCL, ACP1, DUT, ADAR, MRPL32, NFKBIL1, STK31, DNAJC15, KLF9, RRP7A, P4HA1, VPS26C, PPP2R3C, GCSH, CCDC174, SGCB, PBX1, TAF9, PIN1, NMD3, CXCL1, CKAP4, PSMA1, TPP1, PRKRA, ETFRF1, OPTN, HSPA8, EMC2, OGN, OSTF1, CTSH, SMOC2, RPL23, NDUFB6, STEAP1, GOLGA2, ZNF503, SMIM10, ARC, DCTD, RHOJ, PDGFRA, NDFIP2, COTL1, OSER1, SOCS1, PPP3CA, ERLEC1, FAS, CNOT9, COX7A2L, GUSB, COPS7B, RWDD1, ROCK2, PDGFRB, RPS8, DHX9, PTP4A3, CASP7, PRPF8, GPR176, MAP1LC3B, BMP1, FOSL2, DIMT1, GSPT1, TIAL1, DCTN6, MPC2, CCDC12, SLC35B3, VIM, LAP3, RPL13A, CS, TDP2, ITGAV, GRINA, CAMK2N1, MMP11, INPP4B, PRPF4, CDC42SE1, IFNGR1, AIMP1, ADAMTS2, TUBB2A, USO1, ERG28, BRWD1, SLC31A2, HPRT1, IDH1, RGS5, UQCC5, DDAH2, COX7B, KLF10, TGS1, MED15, GNPTG, RAB1A, CDV3, PXN, MYNN, ORMDL1, COL18A1, RPS20, EWSR1, SELENOH, NOP10, IVNS1ABP, DUSP1, CDKN2A, POLR2J, ETFA, ARMC8, PAIP1, LAMC1, SMARCB1, VTI1B, ERGIC2, RAB18, ACTR10, CAP1, RTL8A, PLEKHH3, RBPMS, KPNA3, RPL27A, TPST1, TUBB6, CEP63, ITGB3BP, ZMAT5, CAMTA1, COXFA4L2, USP47, C5orf15, ATP5IF1, KPNA2, IL32, NCSTN, TMEM126B, KRR1, TMEM50A, HLA-F, CSPG4, DCN, MAP2K1, PLS3, EIF2B1, RGS3, SGCE, COL16A1, UQCC3, FAM50A, SAP18, CDK2AP2, ACTR3, TMSB10, JCHAIN, STAM2, TP53I3, CMTM6, IFT43, EIF2B5, ARHGAP17, CPQ, SNX3, CTBS, RC3H1, DERA, DTWD1, GPN3, SAR1B, HSPA1A, JAK1, TPBG, DNAJC2, YBX1, RTN3, LHFPL6, MYL9, MED29, NR4A1, LIPA, PPP1R12A, RSBN1L, ASS1, CCT4, ARL3, PTGR1, RPLP0, ECE1, AXL, CGGBP1, A1BG, RFC2, TPRA1, COA3, IL15RA, NFIC, HLA-B, CNN3, SYPL1, ANKLE2, GSTM4, NUCB1, RPN2, PRMT1, CHMP4B, RARG, MTCH1, GCLM, GDE1, SNRPD1, YAP1, KDELR1, TIPRL, NFYB, ETS1, IL4R, PDZD11, TBCB, AIP, SAT1, MRPL27, BTG3, TRAPPC2L, VCAN, IPO7, TYMP, SURF1, CDS2, TAF6, HSBP1, PEX16, CXCL3, DCX, ATP5PB, SMPDL3A, SKIL, TXNDC12, ELF1, COMMD8, TRIM38, ATP5MF, C8orf33, SSR2, TM9SF1, ATP5F1C, PANK2, PTPMT1, MPV17, EDNRA, RBM43, NEIL2, MSANTD3, CTNNAL1, ARFRP1, TIMM8B, FAM133B, ASAP1, RGMA, MIA3, MACROH2A1, COX17, MYO1C, ARMC10, AP1M1, RABEPK, ARL14EP, DNAJC1, PTPA, ALKBH2, IGFBP7, ANTXR2, ZBTB20, GSTM3, GABARAP, TMEM218, HSPH1, CYTH2, MGST2, NDUFA3, SUPT20H, SDAD1, BCAP29, EVL, NAT9, DHRS4L2, PFKL, NDUFV2, C17orf75, SRSF9, CCNC, BMPR2, RAP1A, TCEAL4, UNC5B, ZC3H7A, ANXA2, CSTF3, CDK5RAP3, CHORDC1, HMG20B, UTP18, ZEB2, MACF1, KLHDC2, IST1, ABHD12, SNX21, SNX2, CEBPB, IDH3A, CCL4, PDPK1, SERPING1, PPHLN1, ABCC5, SQOR, TM2D2, ADM, GNPAT, PYCARD, SERPINE1, PDIA6, GUCY1A1, CRBN, MAP2K2, ARL5A, TNFAIP3, COA1, CRIM1, FOXP1, TFE3, VMA22, DDX21, TBX3, GNG11, PLPP5, UBE2E2, CAPG, TARS1, MAP7D1, TP53, PHF14, PHACTR2, RFC1, LGALS3, SMIM26, CCDC107, UBE2D1, TMED9, GYG1, SH3BGRL, COL4A1, MMP21, GTF2H5, ZNF706, CCDC88A, RUNX1, HNRNPLL, AIG1, EXOSC9, PSMG4, GPN1, MAP1LC3A, IRF1, WASHC3, ERI3, EIF5B, COPG1, GAPDH, STRA6, TMEM259, DDT, POLE4, SNAPC3, ATP6V1G1, ZNF800, ANKRD10, MVP, ALDH7A1, TTC3, CNOT8, CYBC1, APMAP, LSM1, MEA1, DYNLRB1, S100A13, SRP9, GPCPD1, FTSJ1, MT1X, RPL9, RPL35A, NAXE, NDUFB11, TRDMT1, TRIP11, GUCY1B1, SAYSD1, MTLN, NSA2, CCNL2, TMEM176B, TSG101, PSMB3, MRPL55, MYO6, EXOSC3, CYP1B1, COPS8, THYN1, CDKN1A, NAA20, C1QBP, GLG1, RBM28, SDC2, ARID5B, NET1, GOLPH3, SPART, NEXN, ATF6, ATF4, KLK1, HTRA3, PHF5A, GPC3, HIKESHI, VEZT, BTG2, GPX3, ARPP19, SYNGR2, MIS18BP1, C11orf58, DNAJB4, PFN2, PCNA, LPIN2, IFT25, ATXN7L3B, RNF111, ERRFI1, TSPAN6, ATG4B, UBXN7, RBP5, IBTK, RPL11, KAT5, BICD1, WIPI1, MFAP4, AKIRIN1, MRPL34, DARS1, DLK1, MAGOHB, RPL22L1, CHMP5, TSPYL2, SAMHD1, PFKM, TMEM50B, DUSP23, FLNA, SELENOS, FGFR1, SNRK, RARS2, KEAP1, PAFAH1B1, TCEAL9, AFAP1, JMJD8, AAGAB, ATP6V0D1, DPT, PDGFA, HMGA1, PDE6D, CCNH, RAB4A, DNAJA3, ARL4D, ARL11, PKIG, MRPL3, CHURC1, SRSF3, USP8, SCFD1, GFPT1, IL10RB, ENC1, EPAS1, ATF6B, PQBP1, ATG3, URI1, JAM2, ZFP36L2, C18orf32, CPXM1, DDX1, ATP6V1D, EVI5, YWHAH, SEPTIN8, C1orf198, ARL6IP5, SMTN, ADAMTS1, BNIP3, G3BP1, FGF7, RAB14, LARP7, SH3PXD2B, PCGF1, PPIC, BCCIP, STK4, MSRB2, MDH1, HINT2, BEX4, C3, DNTTIP2, IFIT2, AGPAT2, TMEM134, LMCD1, KRT10, ORMDL2, MAFF, BFAR, HP1BP3, RBMX, ADAMTS5, TBC1D1, EIF3A, GHITM, SDHAF3, POLR3K, RESF1, KNOP1, APOO, ARL13B, NMI, OSR1, ZNF618, CD68, COLGALT1, RNMT, GABPB1, SELENOW, CD63, WDR26, MED4, ITM2C, SPEN, LSM3, LRPAP1, PCBD1, RRP15, SERF2, HNRNPH1, ABL2, POR, SBDS, CLMP, TNFAIP6, HS2ST1, NAGK, PTTG1, ADD1, TMX3, SLC35A3, SSU72, HYAL2, NFKBIA, RAB11A, LEPROTL1, KMT2C, C12orf75, SNRPB, CTSK, NOP56, CA12, HSCB, AHNAK2, AHI1, BOD1, PBDC1, UBE2L6, GET3, YIPF3, DAZAP1, PLOD2, PRDX2, DNAJB6, TANK, FKBP11, GALNT2, RNASE4, TMEM230, MMP2, ADAM9, SLC39A7, SERTAD1, EIF1B, FAM20A, SDC1, CBX6, ITM2A, UBE2G2, SHARPIN, AATF, SEC61A1, TMEM205, GPAT4, C11orf96, DPP7, PPP5C, PPP1CA, PABPN1, SMARCE1, SNRPB2, SEC63, TSR2, MMP19, CDC50A, PPP1R11, CDK16, P3H1, KRT18, CFAP97, SLC39A11, RPUSD3, CD164, CCDC6, SSPN, CHCHD10, HSPD1, IFNGR2, FGF5, GLIPR2, PLD3, FHL2, MRPL13, ST3GAL4, IDH3B, CCDC50, ADAMTS12, PSENEN, TCP1, ARPC5, PICALM, PMVK, CRK, PRADC1, SMAD2, CMAS, UACA, HNMT, ISG20, NUDCD3, RRAD, FABP5, AP1S2, PLGRKT, ROMO1, RNF126, NRSN2, SELENOP, SVBP, NCBP2, TALDO1, TAGLN, MTIF3, TCIRG1, HMGA2, PRELID3B, SMYD3, PPIG, DCAF6, NOL7, SMC5, FBN1, RSRP1, ZMAT3, TTC1, SCARA5
